Paper: PMC12588579
Source: Rummagene, which extracts columns of genes from supplementary tables. Genes are given as human symbols even where the study used another organism, and not in the table's order.

Column: Table1.xlsx-Table_S4-Table_S4_Details_of_DEGs_between_N-OC_group_and_DMSO_group_including_gene_function_annotation; Table1.xlsx-Table_S4-Unnamed_1
Genes (196): ABHD17C ABHD2 ADAMTS14 ADM2 AHRR ALDH1L2 ANGPTL2 ANXA10 APOL6 ARHGEF16 ARHGEF3 ARID5A ARL4C ASNS BDH1 BDKRB2 BEX1 BMP4 C4A C4B CBS CCL8 CCN5 CCR7 CD200 CD7 CDC42EP2 CDK15 CEMIP CFB CHAC1 CHI3L2 CHST2 CLDN1 COLEC12 CPA4 CRABP2 CSRP2 CX3CL1 CXCL10 CYGB CYP1A1 CYP1B1 DDIT3 DHRS3 E2F7 ECM2 EPHA4 ERCC6 FAM107B FAM20C FAM43A FAT4 FBLN1 FGF2 FILIP1L FOSL1 FOXF1 GNG11 GPAT3 GPR68 GRIN2A GRIP2 HIPK2 HK2 HMGA1 HSPB7 HTR1D ID2 IER3 IGFBP5 IGSF10 IL11 IL18BP IL1B IL1RN IL24 INAFM2 INHBB INHBE INSIG1 ITGA8 ITPRIP JARID2 JDP2 KCNJ2 KCNK15 KCTD12 KIAA1549 KLF9 KLHDC7B KRTAP1-5 KRTAP2-3 LACC1 LAMP3 LCTL LDHA LGI3 LHX4 LIF LRP5 LRP8 MAFF MEF2A MEST MFAP4 MMP1 MMP10 MMP14 MT2A MT3 MTHFD2 MTSS1 NABP1 NCKAP5 NEURL1 NKD2 NOG NPR1 NPTX1 NQO1 NR4A1 NR4A2 NR4A3 NRROS NTN1 NXPH4 P2RX6 PAPLN PCDHGC3 PCK2 PDGFRL PDK4 PITPNC1 PLA2G4A PLAU PROSER2 PRSS35 PSAT1 PTGS2 PTHLH PTK2B PTX3 RAB38 RASL11A RDH10 RIPK4 SCN9A SECTM1 SEMA5B SEMA6B SERPINB2 SH2B3 SHISA2 SIPA1L2 SLC14A1 SLC16A6 SLC17A5 SLC20A1 SLC2A1 SLC37A2 SLC43A2 SLC6A6 SLC6A9 SLC7A4 SNTB1 SSH1 ST8SIA5 STC1 STC2 SULF1 SVEP1 SYNJ2 SYNPO TCF7 TCF7L2 TENT5B THBD TIPARP TLR3 TMEM119 TMEM132B TMEM37 TNFRSF11B TRIB3 TSC22D1 TTC39C TXN TXNRD1 VCAM1 VDR VEGFA VEGFD WARS1 XAF1 ZBTB7C

Column: Table1.xlsx-Table_S5-Table_S5_Details_of_DEGs_between_P-OC_group_and_DMSO_group_including_gene_function_annotation; Table1.xlsx-Table_S5-Unnamed_1
Genes (29): ABHD17C AHRR ANGPTL2 ARHGEF16 ASNS BEX1 CCR7 CD7 CEMIP COLEC12 CYGB CYP1A1 CYP1B1 FAM43A FOS HK2 IL1RN ITPRIP LIF MMP1 NCKAP5 NPTX1 NR4A1 NR4A2 OSBP2 PSAT1 PTGS2 SLC16A6 TNFRSF11B
